Paper: PMC11144231
Gene lists read by software from the paper's tables and supplementary files (Rummagene). Names were converted to human gene symbols, whatever the organism studied; row order is not kept.

Column: 41598_2024_Article_63303.nxml-Table_8-Thin_section
Genes (6): ADCY4 PTGDR ADCY2 ADCY1 ADCY5 ADCY3
